Paper: PMC8631563
Source: Rummagene, which extracts columns of genes from supplementary tables. Genes are given as human symbols even where the study used another organism, and not in the table's order.

Column: 11187_2021_566_MOESM1_ESM.docx-0-Case
Caption: Overall, 12 craft entrepreneurial groups served as our research sites (**Table A1**)  Supplementary file1 (DOCX 874 KB)
Genes (8): C6 C12orf57 C7 C2 C4A C5 C9 C3
